Paper: PMC9752146
Source: Rummagene, which extracts columns of genes from supplementary tables. Genes are given as human symbols even where the study used another organism, and not in the table's order.

Column: DataSheet1.docx-1-TABLE_S2_Parameters_of_molecular_docking_between_DP_and_targets
Caption: Click here for additional data file
Genes (6): DHFR, PGM1, PAH, CAT, GSTM1, DDC
